Paper: PMC11986190
Gene lists read by software from the paper's tables and supplementary files (Rummagene). Names were converted to human gene symbols, whatever the organism studied; row order is not kept.

Column: 2339598.f1.docx-0-Gene
Genes (51): ACSL4, AXL, JAG1, CD99, LEF1, PLCB1, NUMBL, ELMOD1, NR4A2, PPP1R16B, NOTCH1, RRAS, WNT1, CLOCK, ARHGAP1, MYC, FUT8, MYB, VCL, SLC44A2, SATB2, SIRT1, GLCE, ESRRA, MYH9, IL6R, CRLF2, LDHA, HNF4A, PODXL, MET, FOXJ2, NOTCH2, FKBP1B, CCND1, BCL2, PDGFRA, DAAM1, KLF4, DLL1, MYRIP, CNTNAP1, PPP2R5A, PTPRM, FOXP1, CD47, PLCG1, PRKD1, MYCN, VEGFA, PEA15
